Paper: PMC3044317
Source: Rummagene, which extracts columns of genes from supplementary tables. Genes are given as human symbols even where the study used another organism, and not in the table's order.

Column: 1471-2105-12-S1-S9-S8.txt--ACADVL
Caption: Table 4 demonstrates the detailed output sample of UMARS:EEJ alignment. The first value “19:6-**8**  Additional file 8The information of all detected discrete EEJs. Values in this table are tab separated and can be opened with Excel  Click here for file
Genes (481): ABCC1 ABCC12 ABCC9 ABTB2 ACACB ACSL3 ACTL6B ADAM15 ADAM17 ADAMTS18 ADAR ADCY4 ADCY7 ADD3 ADGRF5 ADGRG4 ADGRL1 ADGRL2 ADGRV1 ADSS1 AGFG1 AMOTL1 ANK1 ANKRD27 ANKS3 ANO3 ANXA4 AP1G1 AP3D1 AP4M1 APP ARFGAP3 ARFIP1 ARHGAP25 ARHGAP27 ARHGEF28 ARL13A ARMH3 ASNS ATG16L1 ATP10B ATP11A ATP12A ATP13A3 ATP1A2 ATP5MF ATP6V0A1 ATP6V1B1 ATP8A1 ATP8B4 AXDND1 BAHCC1 BIRC6 BLTP1 BLTP2 BOC BPTF BSG CACNA1D CALCOCO2 CASKIN1 CAST CCDC22 CDC42BPB CDC5L CDH17 CDH4 CEP104 CEP192 CEP295 CEP85 CHD1L CHKA CIAPIN1 CLASRP CLEC16A CLIP3 CLSTN1 CLTA CLTC COASY COL11A1 COL11A2 COL16A1 COL20A1 COL24A1 COL2A1 COL4A1 COL4A3 COL6A1 COL7A1 COL9A1 COPB1 COX15 CPNE1 CPNE7 CPVL CRACR2B CROCC CSMD3 CUL7 CUTC CYFIP1 CYP46A1 DAPK2 DEF8 DENND6B DGAT1 DGKH DGKK DGKZ DHRS2 DHX36 DLEC1 DLST DNAH10 DNAH5 DNAH7 DNAH9 DOCK6 DOCK8 DPY19L1 DROSHA DYNC1H1 DYNC2H1 DZIP1L EBF4 EDC4 EEF2 EFEMP1 EGFR EIF3B EIF3C EIF3CL EIF4G2 EIF5 ELOB ELP3 EPHX2 EPRS1 ERAP2 ERCC6 ESRP1 ETFA EYS FAM168A FARP1 FARSA FBF1 FCGBP FCHSD2 FCSK FDXACB1 FLT4 FMNL2 FOXP4 FRAS1 FRY GABPB1 GFRA1 GGNBP2 GGT1 GLB1L2 GNL2 GNL3 GOLGA2 GOLGA8A GOLGA8B GPAM GPBP1L1 GRAMD2B GRINA GRIPAP1 GSE1 GSTZ1 GTF2H2C_2 HDGFL3 HERC1 HERC4 HERC5 HIP1R HM13 HMGCS1 HNRNPL HNRNPR HSPG2 HTT HUWE1 IARS2 IBTK IFNAR2 IFT88 IL12RB1 IL1R2 IL22RA1 INSRR INTS10 INTS7 IPO8 ITGA2 ITGA3 ITGAL ITGB4 ITGB5 ITPK1 ITPR2 ITPRID2 JAKMIP3 JMJD7-PLA2G4B KALRN KCNH2 KIAA0319 KIF1B KIF20A KIFAP3 KIRREL1 KLHL5 KMT5B KMT5C KNTC1 KPNA5 KRABD3 KREMEN1 KRT23 LAMA1 LAMA5 LAMB2 LEF1 LMF2 LONP2 LOXHD1 LRP1 LRP5 LRRK1 MAD1L1 MANBA MAP3K12 MAP4 MAPK15 MAPK8IP3 MAST1 MATR3 MCM3AP MED12 MED12L MROH1 MROH8 MRPL39 MRPL42 MTHFD1L MTHFD2 MUC5AC MUC5B MVK MYH7B MYL6 MYO15A MYO15B MYO5B MYO7A MYOM3 MYOT NADSYN1 NAGPA NBEA NBPF1 NBPF10 NBPF11 NBPF14 NBPF15 NBPF20 NCOR1 NDUFB5 NDUFS2 NEB NECTIN2 NEIL3 NF1 NIPBL NOTCH1 NOTCH2 NPHS2 NPLOC4 NPR1 NPRL2 NR4A1 NRCAM NUP160 NUP205 NUP85 NXF1 OBSCN ORC3 OTOF PCBP2 PCGF5 PDCD11 PDE4B PDE7B PDLIM4 PEBP1 PELP1 PEX1 PHF8 PI4KA PIK3R6 PLA2G4B PLCB2 PLEKHA4 PLS1 PLS3 PLXNB1 POLR1B POPDC1 PPP2R1A PPP5C PPP6R1 PRDM5 PRKD2 PRKDC PRMT1 PRPF19 PRRC2B PRRX1 PTK2 PTK6 PTPN4 PTPRB PTPRD PTPRU QRFPR RAB5C RANBP3 RASAL3 RASGRP3 RBM25 RBMX RECQL4 RELCH RHOBTB3 RNPS1 ROBO2 ROBO3 RPN2 RPS6KL1 RPTOR RTF1 RTTN RYR1 RYR2 SAMM50 SCNN1D SCRIB SDK2 SEC16A SENP1 SETX SGPL1 SH3BP1 SHANK2 SHMT2 SHOC1 SHPRH SI SIDT2 SIN3A SLC17A3 SLC25A25 SLC38A12 SLC38A2 SLC44A2 SLC4A5 SLC4A7 SLC5A9 SLC6A12 SLC8A1 SLC8A2 SLC9A5 SLF1 SLFN14 SLIT1 SMARCAL1 SMG5 SNRPD1 SP140 SPARC SPG11 SPHKAP SPIDR SPINK5 SPINT1 SPTA1 SPTAN1 SPTBN5 SRPX SRRM2 SSRP1 STAB1 STAB2 STAG1 STRA8 STXBP5L STYX SVIL SYN2 SYNE1 SYNE2 SZT2 TANC1 TBCD TCEA2 TENM2 THOC1 THOC5 TIA1 TJAP1 TJP2 TMC1 TMC4 TMEM131 TNKS2 TNN TNNT2 TNPO2 TNRC18 TNS2 TNS3 TOPBP1 TP73 TPR TRAK1 TRAM2 TRAP1 TREM2 TRERF1 TRIO TRIP12 TRPV3 TSC2 TSNAXIP1 TSPAN32 TTN U2SURP UBA7 UBE2V1 UBR2 UBR5 UNC13D UNC80 UPF1 URB1 USF1 USP13 USP15 USP32 USP34 USP6 USP9Y VASP VAV3 VEGFA VPS13A VPS13B VPS33B VPS39 WDFY3 WDR12 WNK1 XAB2 YME1L1 ZAN ZC3H7B ZER1 ZFR2 ZGPAT ZMIZ1 ZNF398 ZNF414 ZNF467 ZNF638 ZNF706
